Source: Rummagene, which extracts columns of genes from supplementary tables. Genes are given as human symbols even where the study used another organism, and not in the table's order.

Genes (12): SASH1 CCNT2 CLEC4F MYH8 FNIP2 CDC42BPG LRRC10 LRBA TMEM132D GRIN2D C1QTNF4 SSH1
Column: jid2014425x2.xls-Table_S7_All_WES_Tier1_Indel-GeneName
Caption: Click here for additional data file

Genes (1389): SLC2A10 TNFSF12 DOCK8 CNBD2 CDKL5 BSPH1 TRANK1 STX4 ITPR3 NAB1 MYO7A PIGK DZIP1 PCDH19 KLHL42 SIGLEC8 IFT27 PTGER3 AKAP9 KAZALD1 OR9A2 STARD9 ZNF536 URB2 BRAF IGFN1 OVCH1 ACTN2 PILRA EDN3 ATP6V0A4 TMEM63B NFIL3 DDIT4L TG SATB2 FLAD1 ZNF490 OR2A25 GLYCTK RBMX RPRD2 ARMH3 PPP1R15B PTH2R FDCSP ZNF70 SFTPB SUMO1 PAPPA2 HID1 TH U2AF2 KLK10 PRR29 TAFA1 COL9A1 CUZD1 SV2C KCNE4 TNNI1 TOPAZ1 USH2A OR9A4 AFAP1 RAG1 SHLD1 EEF1AKMT3 RXRB DNAH7 ZFP41 CIMIP6 GSDMC PARVA CCDC141 GNAT1 NSMF PSMA8 ITGA1 ROBO2 DYNAP CFAP20DC RFLNA PPP1R3A KHDRBS2 HDX TMEM168 OR52A1 OR2L3 OR2G6 ZNF846 CATSPERB OR13G1 ATR PEG3 FREM1 SV2B MYH1 MUC20 ACTMAP FXYD7 MRPL51 VPS13C SDS FBN2 OR4D6 GRIA1 TM7SF2 OR2C1 KCNG1 IL1B SCN3A CLTRN FAM76B PTPRT KRT26 CERKL HS3ST3A1 MCTS1 C2 FAM9A OR11G2 UGT2B4 UNC5D SLC35F5 ZNF415 SLC14A2 MUC22 RPTOR HNRNPA2B1 FOXK2 ABCC10 KLHL27 KRTAP4-1 ITPRID1 LBP PIWIL3 IZUMO1R KL GFOD2 OR5B12 SUPT16H VN1R4 REG3A OGDHL CD109 KLHL20 MSR1 MIEF2 GPC3 ACTRT1 ABLIM2 RNF43 GLRB B3GNT7 ZNF516 EXPH5 PM20D1 CYS1 CSMD1 GNAZ OR56B1 PTCH2 KRT4 COMMD6 MRGPRX2 TACR1 OR6M1 AMER1 CACNA2D4 COL5A2 EXOC5 GRIA3 HOXA10 SNRPN SERPINA3 EOGT TCF21 UBASH3B PLEKHA2 UBR4 TNS1 SPG11 ATP7B GRAMD2A ZFPM2 DEPDC4 ZNHIT1 MKNK1 GMPR2 SPIN4 CXADR SCN7A MYH2 DRC1 QSOX2 F13B RSAD2 FBXO45 PDE10A TNPO2 CUTA LRRIQ1 BLTP1 ANO7 FER1L5 OR3A2 GLTP KITLG TBC1D14 TOP2B CCDC3 FAM163A MYH8 HS3ST4 PTPN6 RERGL NSUN5 PRPF40A KBTBD13 GALNT17 ZDHHC21 DNAJC25 SLC5A8 EBAG9 ANOS1 KCTD17 MUC5B SLC4A5 SEMA3E LIPT1 PLEKHM2 KDM7A TDG AURKB TAF1L ZNF181 FRMPD4 RREB1 MROH8 DNAH3 SLC17A4 RBM47 OPA1 MAPKAPK5 HDAC4 CIMIP2A APBA1 CSDE1 REDIC1 SPTBN2 SLC41A1 SLAMF8 TFEC CAPG CHRDL1 SLC25A31 BMP1 TRPM6 KYAT3 RIMBP3 FOXO1 OLIG2 MYOM2 CADM2 SMARCB1 CFAP58 VWA2 VCL UBQLN2 RFC2 MYO5A FURIN ANKMY1 TFCP2L1 PRDM9 KLK3 CYP11A1 KLRG1 MME CHD8 TRPC5 KLF9 WWC1 EMB YIPF6 MIOX ELL TIGD3 THRB CCDC191 OSBPL1A GALNT8 ZMIZ2 CDH6 F8 OR2M2 MTERF3 SLC26A3 GPAT2 MEGF10 SPATA13 FANCD2OS LPA GPR26 TMEM255A OR2V2 IDH1 HGS ACAA1 SYT11 FAM187B BNC2 RIMBP2 CCR1 STAM PDK3 COL1A1 FNDC1 CYP4F2 PHLDA1 BCL2A1 RPL28 ABCC12 MS4A7 KIF17 PDZD9 ABCB5 MTUS1 MTHFD1L SLC9A4 OR5H14 FABP7 ALOX15B LILRB5 RILPL2 ADGRV1 BICRA MTMR7 DSG1 PFKFB2 SIM1 CLEC17A ANO9 USP13 KCNN1 MUC17 ZNF135 SIGLEC6 ECSIT ALDH1A2 CES2 VARS2 CASR TFPI2 ERMN CDH11 DUXA SLC38A1 ZBBX BCAT1 BNIP5 KIF14 CAND2 PKP1 IFNA5 PURG WDR17 PARP14 LRRTM1 ZNF521 PROCR KLHDC8A ZSCAN31 IFNL1 USP51 PKHD1L1 ZNF518B DCAF12L1 DST SOX6 ZNF215 TUB C6orf89 RUFY3 OR2T1 GLI2 LPAR4 KLRF2 SHROOM4 PCDH15 NPAS2 LYVE1 TRIM22 DCP1B AKR1D1 PRG4 SLC26A9 SYT1 ERCC6L WDR26 C1orf21 GRM7 KCNK1 RAB40AL AMACR TBX20 RGSL1 ONECUT2 FLG2 ATP7A APBB2 UNC79 RILPL1 IQGAP3 ACACB SZT2 ARHGEF33 TMPRSS12 ABCG5 KPNA5 CD300LB IL7R DGKG FAM167A PCDHB9 PLA2G4D WNK4 NALF2 HOXB5 H3C6 ERICH3 MED13L CNDP2 MCTP2 OPRK1 TNNI3 IMPDH1 TNFAIP6 SUN3 RAPGEF5 SHISA9 FLRT2 PER3 ZNF214 EPB41L4B AGPS APOB ERGIC3 DCDC1 IKZF3 TTC24 FOXM1 CNTNAP5 ADCY7 NR5A2 PCDHB13 NEK8 MEX3A VNN1 PSMG2 OR8K3 ACHE RPP30 KCNH1 UGT1A9 NPSR1 LYZ TUBAL3 SLC39A12 RECK TRIM62 MYO5B MYOG TIAM1 FUS CEP192 GLIS3 SPEF2 TBL2 C7 ITGBL1 PPP4R3C PKP2 MASP1 TEP1 DLG4 SNX27 TRIM23 AARS2 ZSCAN30 PGR CLCA1 SDAD1 KCNK3 ZNF717 CR2 SIK1 ZNF471 VWA1 HTR3A KCNA1 ZNF638 FGF14 AGAP1 ELAVL4 MUC13 SEZ6 PPARGC1B VPS25 HNRNPU TREM1 APOL6 ITIH5 ST8SIA3 MYO16 ABHD10 USP8 OR6V1 PTPRK MRGPRX1 BRD4 LHX4 RHOBTB1 HSPBP1 L1TD1 GP6 CANT1 QPCTL TSSK1B XIRP2 CLEC4E C1QTNF8 MTA2 SYNM SLC2A14 SLC9A8 SIDT2 SPRR4 PRMT2 C1S IGF2BP1 LRRC4C HTT NOX1 GRIN2A ADAM20 TRIM55 SNX15 OR52B6 SART3 SHISA7 NMRK1 VASH2 PDGFA AOC3 VPS52 DDB1 NOP56 SLC13A1 PPP1R9A CASKIN2 LARP1B ZNF468 SNCAIP SI FLNC ZNF177 DMGDH SEMG2 EPHB2 SPHK2 GALNT18 APOL4 E2F6 ZNF626 IGF2 DENND4A ANKRD30A PLCZ1 ADAM29 AP1G1 HCK STX1B TBC1D4 HCLS1 HDHD5 CACNA1I GFPT1 SPTLC3 KLRK1 DNAH14 MINDY3 TSPOAP1 AKNA ALDH8A1 SAV1 UGT2A3 SLC6A1 PEX11A ADGRL2 SEMA3D NGF ZNF37A PSMC3IP GIMAP1-GIMAP5 CCT5 ANK3 EPPK1 MACC1 RABGAP1 PRXL2A CTC1 PGAP3 DKK2 DAB1 VWA8 PLXNA1 NCOR1 APOL1 CCDC88A TBC1D24 PLXNA2 MUC4 TSPAN32 PTPRC HAVCR1 STOX1 JADE3 LILRA3 PCDH18 ZNF248 FAM13C SDK2 CSMD2 RBMS3 LDHB CARD11 LRP1 SYT10 KCNJ4 FAT4 LRRC55 NLRP12 INPP5D LPIN1 MCF2L2 AFF2 FSTL5 GIT2 HIPK2 ATG4D OR2A14 LBR PRPF6 ALX4 OR13A1 DPYS GGT5 CACNG2 CYBB FBXL20 OLIG3 RAD17 DNAJB6 RIMS2 PGM2 DCC MALL PYY IFRD2 MIMS2 GHRHR UPB1 TMEM92 HP1BP3 ZNF333 UBR1 HECTD4 DNAH8 PGLYRP4 ZMAT3 ABCA1 TCAF2 KIF5A ZSCAN12 CNTLN SSPN TUBA3C DDX1 SPTBN4 NRM SDC3 UBE2K CPSF6 PCYT2 OR52L1 DICER1 LYPD5 SIGLEC12 SERPING1 KLHL7 KSR2 RFFL WDFY4 SLC2A4RG PSG9 ROS1 ZNF169 PLEKHA5 FBRS CYP3A43 CRCP TMCO5A SULT1C4 PDGFD PTPRD FHIP1B BPIFA3 ZC3H14 CATSPERE PRAMEF2 HACL2 PCDHB1 HDAC6 RBM43 BMP3 MUC16 AGL RYR2 TSHZ2 KIAA0319 PRAM1 KIAA1755 UBFD1 ARNT2 SMG7 CGNL1 NRG3 BEND7 TTC3 ATOH8 RASGRF1 VWA5A TMEM200A FUT9 CUX2 KANSL1 BTBD8 BTC NALF1 ASXL2 SERPINA9 ZNF831 MXRA5 OR51G2 RTF1 TRPM8 CDC42BPB EXOSC10 CREB5 SLC24A3 GPR141 HJURP NOBOX TOP3B PCLO DNAH10 FHIP1A LRRC15 FAT3 HS6ST3 PTPA MAML1 NPY5R NCAM1 TRAPPC1 FMOD GRHL2 MYO1F PALM3 PIK3CB CUL4A CDK20 SALL2 CYP2C19 RNF112 SLC5A3 ZNF208 SPHKAP FRAS1 CCDC150 APBA2 BBS12 SAMD3 MTR ACE2 IL31RA RFX6 FLT1 CACNA1C PPP1R14C DPY19L4 RYR1 BMPR1B PRPSAP1 SLC16A14 SORCS3 AP5Z1 OR52E6 KANSL3 CYYR1 ANK1 ARL15 ZKSCAN2 C4BPA SLC35B1 MAP7D3 RGCC LUM GPR4 JAK2 IARS1 TCEA3 LIPI NLRP3 RGS4 SH3BP2 CHD1 ZNF492 LRIT3 EFEMP1 ELF5 MMP12 GIMAP8 NRAS CMTR1 CD1B GUCY2F TOR1AIP1 CD84 KMT2E LOXHD1 NKAPD1 CFAP43 DAPK2 ZNF304 OXR1 CYTIP PDS5A CLEC16A HUWE1 JRKL DSC2 ZNF652 RBPMS2 NBEA DOCK11 SRL NETO1 IQSEC3 CACNA1S SLC24A2 TMEM63C EBF1 ARHGAP20 TEK RASGRP1 HTATSF1 SOX7 PPP1R21 JPH3 SETD3 ADAM21 FHDC1 LRRC18 SSBP3 ZC3HAV1 MPPE1 DOK3 SCN11A SORL1 CYRIA FAM184A TAS2R14 MGAT3 MC4R NBAS ARHGEF1 NDST3 CALCR ISM1 NXPH1 RHOC RCAN2 PLCB3 ABTB3 APEX2 ZBTB48 CA4 ADAMTS14 ABCA5 KRT33A TNC PARP6 PRSS35 PDZD8 EGFL6 AP1M1 TTN MTMR1 OR5P2 LUZP2 ADAM28 SERGEF NPFFR1 POTEM GUCA1C ANKFY1 KRTAP4-4 DUSP10 HLA-DRB1 POU5F1B ULBP1 SEC24A PRLR VGLL3 CYP19A1 HOXD11 GXYLT1 DDAH1 C1orf210 MMP3 DPF3 CLCN4 KALRN AMIGO2 KCNQ2 GLYAT LTBP3 PHACTR4 PLA2G2C OIT3 CD101 KLHDC7A PLEKHA8 SPSB1 GABRG1 CHMP7 RAB37 CFAP74 UNG INPPL1 SORCS1 KDR EIF5AL1 FSTL3 PIK3R2 GABRQ PCDHA9 TULP4 AK3 CPA1 CNTNAP2 SETD2 ADAD1 SH2D2A DLL4 SERINC2 DNAH6 SAMD9 ING4 ZBTB6 FGD6 RANBP3L MYOF CPNE5 MSL3 METTL16 IRAK1 GLYATL2 PAFAH1B2 FCRL5 CYB561D1 FAF2 CTRB1 LRP1B BAAT ANO2 OR56A4 STAM2 ARMC5 ASPH CHRD LIG1 AVIL ZBTB22 NLRP2 ATG7 AMPH GFRA2 SPRR2G RNF115 CAMSAP2 TJP2 TYRP1 STYK1 PICK1 FAM114A1 TEKT1 PRUNE2 OR52E8 MED12 ARHGEF17 CIITA TNFRSF10C PAX4 DNAI1 IBA57 TMEM109 EREG LDB2 LRRC36 CHN1 CNTFR SVEP1 SYT4 FOXRED2 COL5A1 IL2RA USP25 ADAM19 FGF5 MPZL2 PPP3R2 PCDHGA1 PPM1A SLC36A2 SPTB RADX KCNH5 FOSB SPRR2E ARMC2 CACNA2D3 MC2R AP1M2 MGA FREM2 MAP3K14 ZNF157 VPS13D CSF2RB TMEM242 FYCO1 GRIK4 ADCY6 ZNF273 IKZF1 ITGA7 USP39 SLC9A2 LCT OXTR SPATA3 SYTL4 DNAI2 SYCE1 RRP9 SAMD9L PLB1 FAM120C SPTLC2 MEF2C NPAP1 RNASE11 TRPV5 MYO5C PAXIP1 RBM18 PCDHGA8 MCCC2 TSHZ3 ADA2 CFAP418 ADAMTS10 GCN1 TMEM132B CHMP1B B4GALT2 PIK3C2B IMMT LPGAT1 SCN2A STPG4 CPO ADH7 DPP10 TAFA2 UBE4A PGLYRP2 FGF3 BMS1 CYP2C18 IL17A MB21D2 CYP4Z1 ERCC3 SAMD7 PGM5 NCS1 ZNF226 YTHDC1 TMTC1 KPRP DNTT PWWP2A NMUR2 KPNA4 KRTAP3-1 AHSP SGO2 SIPA1L1 RELCH NAV3 NEB ANTXR1 CYP4X1 STX16 PPARA HECW1 ODAD1 NAT9 OR10R2 PTPRQ IFT56 PABPC5 CNTN6 CD72 FLVCR1 TMX1 DNER ADGRG4 OPCML HOXC11 GREM2 TMPO CPT1B TASOR2 CYB5R2 EPHA3 SIX3 PRKCA C6 PLA2G2D OR51G1 TMPRSS15 JOSD2 ADGRF3 OR52N5 RAB43 MYCT1 TPCN2 AHNAK SMC4 MYO18B CD79B C2orf81 CELF2 CLK1 PASD1 GPR162 PDE11A FIGN HELZ2 IGSF10 RNASE13 DPYD PREX2 KRTAP4-2 TRAK1 ENTPD6 ZAN FOXP1 CLEC5A ZFYVE1 ERG NREP CAND1 COL4A2 EPN1 COL4A3 ZNF445 ASAH2 BBS9 SLC35A2 TRIM67 SLC25A42 CHST11 RBFOX1 TTC32 LRIG3 MLLT1 UST LINS1 RNLS PHF21A C6orf132 ZNF93 KCNJ5 GP2 HIVEP2 BANF2 PPARGC1A MUC12 ESYT2 PTP4A1 TCERG1 OR52D1 CD164L2 HMGA2 THOC2 SULF1 NDUFAF4 PAX3 STRN3 SDR16C5 LHX9 SRBD1 ABCA8 ZZEF1 ENPP1 SHOC1 MMP13 RPTN GPR180 MAD1L1 RIMOC1 SYCP1 ZBTB40 HCN1 GNG4 LSAMP SNUPN ASZ1 GJA3 CCT4 PCDHGA7 GALNT13 CTXN3 ZKSCAN8 PLXDC2 HSF5 AKAP6 INTS5 FMN1 SLC7A8 TM9SF3 ADCY10 CRISP3 RAPGEF4 RPAP3 MED27 DGKB SEMA4F PRDM8 PTBP1 ACKR3 ATRX PLPP3 SLIT1 CACNA1A DENND3 SOX10 F5 PARM1 NOL7 CNTN5 CSRNP3 MTMR3 VCP EPHA7 AP3B2 WBP1L CCDC169 TSTD1 TMEM100 ADAM7 FNIP1 ZNF329 SLITRK4 KCNMB4 TGM1 COL6A6 TMPRSS9 LRRK2 GPR45 AKAP19 CSMD3 PLEKHD1 ERVV-1 ZNF19 GSG1 CABIN1 POLK DMD ISL1 CDKN2A KIAA0825 SERPINE1 RARB ROR1 CCBE1 CABS1 NT5M ULK4 MMP24 ANKRD45 ALG14 KRT23 TRHDE ADAMTS9 ZNF587 BRPF3 OPRPN RFC4 ADAD2 AMN1 TANC2 PCSK5 NXF1 DDHD1 ADH1B PDE8B NIN LRRN1 KCNJ1 ZC3H12B TRMT9B TET2 TRIB3 MAGEL2 LPP SIRPB2 ADCY8 VSTM2L CD38 ZBTB41 MAGEE1 SCN9A ZIM2 IL2RB RSPH1 GNL1 GUCY1A1 OR2AT4 UBN2 ABCA13 TENM4 HTR1A INTS8 FBXO27 OR4K1 DDX3X CASP14 IL1RAP OR2L13 ZMIZ1 TRPC7 VSTM4 SMIM12 OR1N1 PLAG1 IPO8 SYNPO2 NLRP4 DMAC1 MCF2 ANKS1A PPM1F SPATA31D1 CCT8L2 CAD GUF1 DOP1B CHCHD4 LGTN DLG2 CCDC136
Column: jid2014425x2.xls-Table_S7_All_WGS_Tier1_SNV-GeneName
Caption: Click here for additional data file

Genes (6): PTEN PIK3R1 PRKCH PCDHGA12 ETS2 HNRNPR
Column: jid2014425x2.xls-Table_S7_All_WGS_Tier1_Indel-GeneName
Caption: Click here for additional data file

Genes (12): VPS39 TUSC3 CIRSR DCBLD2 RSU1 THAP5 CLASP1 TAB2 GSN RIC8B FMN1 PTEN
Column: jid2014425x2.xls-Table_S8-geneA
Caption: Click here for additional data file

Genes (5): NTRK1 ADAMDEC1 PRKG1 NOBOX SLC44A1
Column: jid2014425x2.xls-Table_S8-geneB
Caption: Click here for additional data file

Genes (2402): TCF23 SLC38A3 ZSCAN12 SPRR4 HGH1 TMEM132A MYDGF HEXA EBP BCKDK GUCA1B POM121L2 CA14 MS4A13 MRPL21 AIM2 ENTREP3 GRIPAP1 CBX1 NCAN NCKIPSD DNAH14 FUBP3 VWA7 VPS45 RNF144A ASH1L PHF21B IL2RB LY6G6D TEX28 ASRGL1 ATRIP MRPL54 DNM2 STK11 PSMG4 AAMP PRR30 ECHS1 CSF3 JPH3 SLURP1 CACNB1 PCBP4 EFNA4 TRIM40 POU5F1B TMEM138 PCSK1N CRCT1 MITF GRAMD2A CHKA RBM24 TBCC HLA-G NPEPPS CBARP GMNN H2BC9 USP49 PPP1R12B EFNA2 TCTA RPS18 ADAM15 KCTD13 TRAIP S100A10 TREML2 INPP5K SPAG7 TRIM26 INPP4B NR2F6 SCNN1A SYT15 SHC1 PFDN6 MTCH1 PDE9A TULP1 DNASE1L1 SLX1A ATG9A DCTD NDUFAF3 TSSK6 HLA-F CATSPER1 TMEM151B ZNF232 EIF3D PNMA6A ZKSCAN3 MARK2 PQBP1 ATG4D FERMT3 ZC3H18 DEGS1 MINK1 C1RL KIAA0319 ZNF564 MUC21 GNB2 SLC29A2 USE1 ST3GAL1 ARHGAP24 GFUS ICAM3 GNG3 GNL3 NDUFV2 C4A GABRQ HACL2 OR2J3 LRCH4 HLA-DQA2 MED20 PILRA QTMAN ZNF34 GPANK1 FOXO4 TYK2 SUMO3 TONSL SYT2 LTBR ATP8B2 RPL7A TMUB1 ZKSCAN4 TIGD5 WNT6 OR2I1 LCE1D H3-7 RPL7L1 AGPAT3 SCGB1D4 LGALS1 POU5F1 H2AC7 CSRP1 SEZ6L2 SLC25A42 DENND3 VIL1 TMEM59L JUNB DEF6 RHOD SLC4A2 GTF3C3 PBX2 SNX33 CNOT9 MAP1S SERPINF1 GCAT GUCA1A POLR2E MAN2B1 CACNA2D2 GLO1 TREX1 P4HTM SLC17A3 KCTD20 COL7A1 NFKBIL1 TSGA13 MPIG6B TESMIN AHRR FBXL6 SLC39A1 ADGRB1 DUSP22 LRFN2 FBXO28 ZNF48 SPRR2G ITGB3 ABAT CCDC88B TMEM185B RNF123 HOMEZ LCE2A ASCL5 INO80C CABP4 SLC44A4 NYAP1 C11orf68 CASP3 CETN2 MAJIN HLA-B COMMD5 UFSP1 BICRAL IGFBP4 TUBB NAT16 RILP VENTX NCAPD2 CCDC127 GATAD2A ARL8A DPF2 RTN3 INTS5 POR POLR2F APOBEC3F PAK1IP1 PIANP SNED1 TFF3 PEX6 WDR83 FBRS OTUD7B MRPL49 TMEM14C IFI30 NAPRT TPCN2 MACROD1 IRF4 APCS GLT6D1 GPR162 SLC25A11 TMEM214 DIP2B C4B TMEM170B OR10G2 ANKFY1 GSDMA GLP1R CNOT12 COL26A1 KCNK16 IHH YJU2 STARD3 STYXL1 KPNA7 PRDM12 MPST UQCRC1 BRAT1 THEM6 RUFY4 AGBL5 CACTIN TRAPPC9 PYDC1 EIF3B URB2 ZNHIT2 H4C2 EEF1G FSD1 OR10J1 EFEMP2 STK16 BANP COX8A MATN4 INSL3 USP6 CD6 APOBEC3B KRTAP12-4 APEH DOHH SMIM29 UBE2G2 HSD3B7 TMPRSS6 MRPL10 H2BC5 TRIOBP UNCX BTD COX11 UTF1 GADD45B PRICKLE4 DNAH1 KRTAP10-4 KLHDC4 PIM1 VPS28 OR14J1 SLC17A2 GPR19 FAM8A1 BRD2 ZKSCAN8 MFSD12 RASGRP2 SRRT MRPL34 C1QTNF6 MST1 PLEKHG4B ORAI3 TBX6 OR2H1 KAT5 MRPL51 PPT2 SSX4B MYL11 S100A9 MUC17 POLH LAT HAX1 RREB1 PPP1R3G GNA12 CYTH4 TUBB2B TEX264 STAP2 ZBTB21 FBXO24 PRSS36 SCGB2A1 GIMAP5 METTL3 BAP1 MTA2 LYPD2 CTDSP1 ARPC2 SPRR2E ZNF251 C14orf119 DPYSL5 SLC35B3 LRP5 BARHL1 PILRB OR10K1 TRD BTN3A2 JUND TRIM31 FAM186A SERPINB9 TRIM15 RPL10A SART1 CSTB HSF1 ABCD1 APH1A MUS81 IQCE TAF5L RBFOX2 ABT1 GOLT1A ABHD16A AZIN1 RAB19 FOXM1 NAA40 APOBR TOX4 MAD1L1 MED12 PRLH MCCD1 ACY1 HLA-DOB P2RY11 NICN1 SPTA1 LENEP TTPAL TSNARE1 PARP3 TEAD3 FKBP4 MTRFR PFKL LELP1 SLAMF8 MEA1 FAM3B H4C12 HACL1 TRIM4 ADAR SLAMF9 SMARCE1 MT1M H1-6 MYO1C PHB2 CD1C MAPK14 PLXNB3 TJAP1 PIP5K1C PGPEP1 PITPNA SETX RAB44 SELENOI ACTA1 SMCP ATF6B MS4A8 AIRE CSKMT TSPEAR CDHR4 RBM14 LCE3A LCE1F FOXC2 HLA-DRB1 GRB7 C6orf47 PLEC PTEN CCR7 PPP1R3E H2AC11 IGHMBP2 LEMD2 SLC35B2 P2RX1 PPP6R3 TMEM151A RYK PRIMPOL MYLK4 SV2A NPR1 CXCR2 EOLA1 DLK2 DNMT3L BRMS1 TSPAN9 TMEM216 GLOD5 APOL5 CHD4 GOLGA6B H3C2 ZSCAN26 S1PR2 COL11A2 OSBPL7 CDKN2D ZFTA BCL2L2 GSDMB LRRC23 COPS6 ABCG2 SLC9A3 STIP1 XKR3 ADCK2 SAPCD1 ARL2 MPV17L2 SGF29 MRPS11 NOL12 RGL2 MAPK13 EPB41L5 NEIL1 CRTC1 S100A1 CCS RORC FKBP8 PLD2 CDCA3 MRPL11 OR2W1 MAF1 SSBP4 NCBP3 RNF5 ARHGAP45 ISG20 TOX2 HUS1B SALL2 MYMK KRTAP10-8 DTYMK SLC22A17 BAK1 APLNR SPRN BABAM1 SPINDOC NDUFV3 KISS1 C19orf38 OR2J1 ALDH3B1 COPS8 FKBP5 DRAP1 BRD3OS PVRIG RDH8 OR10Z1 SLC22A7 BYSL IP6K3 TUBA4B SDHAF2 C6orf136 PCOLCE TNS4 CAPN1 SLC45A4 BAD KLC4 GLYCTK MED24 OVOL1 DDAH2 OR6K3 IPO9 PDE3A RCVRN LRRC55 C6orf132 ANKRD12 ZNF490 C2 RIOK1 CLPSL1 CMTM5 TCAP TMEM115 SLC35A2 CREB3L3 GPR137 MNDA MPND SETD1A SNX11 HMGA1 VARS1 HLA-DQB2 SEMA6B SEMA3F SNRPE CEL MEF2B SIPA1 NDUFB2 SFMBT1 KLC2 TBX21 KLHDC8B LAX1 CDK2AP2 ANGPTL6 LY6G6F DCST2 IGFN1 VAMP1 EEF1D ATXN1 ATP6V1G2 ZNF76 TKT AP1S3 MCUR1 PI16 CD19 POFUT2 B3GAT3 FCRL6 LCE3C SLCO2B1 POLA2 BST2 H4C1 EFNA3 IQCF3 CYC1 CSAG2 NRIP2 H4C11 PRP4K EHD1 STAC2 IL12RB1 PXT1 IMP3 ZNF747 TPM3 TMEM120A GJC3 CHTOP WDR6 NPAS4 H2AC12 SBNO1 H2BC15 CUL4A RBM6 NISCH PHLDA3 PRKCD TXNDC5 NDRG1 MAPKAPK3 ZBTB7B KLHL26 OR11H12 ZFAND2A STK36 ITIH3 RPL19 HNRNPC TLCD3A SLC39A7 GEMIN4 NAALADL1 SLC39A4 UNC5CL H3C7 SEMA3D H3C8 PTP4A3 KCNK5 C6orf15 ZGLP1 TMA7 KCTD17 PRRT1 HCFC1 SLC52A2 IHO1 IQCF2 TPI1 HLA-A SPACA9 ILRUN CFAP119 RRP9 PPP1R35 MAGEA2B KRTAP10-11 LBR RNF39 SNX8 PDGFA TMEM187 TREML1 PTPN9 TMEM89 EFCAB13 C3orf62 GPX1 CD248 PGBD1 LRRN2 CD1D H3C15 ITFG2 SKAP1 BLOC1S5 AIP RNF8 ZNF517 SLC6A2 IKZF3 SLC17A1 FBXO22 SPRR2A SOCS3 MEN1 TBXA2R ORMDL3 JAK3 FLG STIMATE MRM3 LSMEM2 LCE1A PRAP1 GPHA2 LRRC24 AEN GGA1 CD9 BRAF ZNF707 NOL7 GMPR TRERF1 RUSC1 SRCAP S100A7A SCX LY6K H2BC3 SRP14 OR12D2 RNF182 TSGA10IP KEAP1 ELF3 MYH9 HIRIP3 CHLSN NUDT1 U2AF1 CD1A HCN3 ABO EPPK1 ZSCAN31 CDK5 KDM5B DPP9 GRM4 ITPR3 RASSF1 LSM2 FLOT1 TCIRG1 CYB561A3 SPRR2B SNX32 THEM4 SMYD4 JRK NFIC FKBP2 TMBIM1 MED11 GABBR1 USP37 CES5A CA5A RHNO1 MLF2 TMEM9 ZNF696 BTNL2 MTG1 TRPV3 CDKN1A YIF1A NIBAN3 PGS1 LY6E TMEM134 AMZ1 MYBBP1A TAF6 SHISA5 CNPPD1 OR6P1 MAGEA3 HMG20B H4C14 OR6K2 TRPM2 CD2BP2 TOP2A SLC35F6 CIART FANCE GLP2R WDR45 GTPBP2 TMEM202 KCNK3 CFAP77 C16orf54 SCGB1D2 TNPO2 AARS2 MTHFSD SHPK TSC1 CD300E MDC1 CNIH4 TLCD3B OARD1 SPDYE3 CBS BOLA1 LRRC14B DPM3 PDE4A H2BC14 CABP2 SNAPIN OCEL1 MICALL2 TCP11 CENPA PPP1R10 OTOF CFAP141 DDB1 WDR46 UBAP2L UBA52 CD4 VPS52 SAYSD1 MBLAC1 GIMAP4 OTUD5 SERPINF2 DCST1 RRP1 IL17RA SH3BP1 PREB PACS1 LFNG PPP2R5D ATG9B MAST3 RILPL1 TTF1 GPAA1 RNF40 BOLA2B SLC26A6 ABCF1 DENND2A ATG2A SH3GL1 SEMA3G TM6SF2 TKTL1 KIFC1 REX1BD CD83 H1-5 ZCWPW1 TRIM38 NFASC AGFG2 TRARG1 DOCK3 CALY PFKFB4 MAZ SEMA3B NR2C2AP ANO2 CYB561D2 ABCB10 TFAP2A CXCL16 KLF15 TIMM17B TTC9C DDX31 HMGN4 RFT1 ELFN2 TAP2 LAMTOR4 PRPF19 BTN2A1 SPDYE5 ITGAE ILF2 BACE2 PLIN5 RPS6KB2 KCNT1 UMODL1 MCM5 TAGLN2 COPE ZPBP2 QPRT SHE PPAN-P2RY11 GML H4C6 DHX16 GAPDH MTX1 ZMYND10 NFATC2IP LIMA1 GPBAR1 HEMK1 OR6N2 NCR2 S100A2 ERBB2 SPN GNAT1 ZFPL1 MOSPD3 LCE3D SUN1 SLC7A5 FRMD8 PSMB6 INCA1 GLB1L GPT NFKBIE PRPF8 NCF4 OSBP2 NPRL2 WDR26 LCE2D PHKG2 C6orf89 PPP1R14B COL18A1 PGA5 MST1R AMFR RPL10 CDYL MAD2L1BP CDK5R2 MS4A15 ENO3 FASTK PNKD SLC22A12 FTSJ1 TWF2 NXNL1 CPT1A TLR9 NDUFA13 BRPF3 RNF25 DNAH8 MAGEA9B H2BC13 KAT8 KCND1 PSMB9 MAN2C1 EDN1 CPSF7 HLA-DPA1 TM4SF5 LAG3 ZNF185 PPARD LY6G6C S1PR5 PKD2 PPP2R5B SCRN2 BMP6 RABEP2 CCDC86 ADAMTSL2 PNPO SCIMP PTPRCAP CALD1 MYH6 ECI2 GAL3ST4 H4C15 GFOD1 CELF6 PAK6 SDHA SULT1A2 NRN1 NUP153 MAGEA12 PRKAG3 EMILIN1 ANKS1A ATP2A1 CORO1B KCNK17 ATP5F1D ACY3 ITGAX CISH PLVAP RENBP SPDYC FAU ACIN1 NKAPL TIPE1 DDX49 LHFPL5 CFAP45 DAG1 OPLAH EHMT2 MAU2 RSPH1 EXOSC2 UBD NAV1 RHPN1 TNNC1 DAGLA TREX2 TBC1D10B ASPHD1 ZNF646 MDGA1 PLEKHA6 KMT5A MAFB ADGRF3 CEBPE ZCCHC14 APBA3 TOP6BL SPRR2D GPR20 ZNF717 MTMR10 PGLS NUDT21 SNRNP48 GBA1 PGC OR4E1 NQO2 KRTAP10-5 HNRNPUL2 GNB3 TBC1D25 COLGALT1 KRTAP12-3 CCHCR1 GNAT3 RASD2 IL27 ZSCAN16 PRR3 TMEM221 KCNK7 KNDC1 PLEKHG6 PKM CAMTA2 SLC29A1 MTMR11 S100A5 EIF3C AGO2 ATAD1 PSCA LCN9 SERPINE1 SIN3A ITGAL TULP3 TUSC2 ASPA ZNF322 TAF11 YPEL3 PNPLA1 SRPK1 NFE2L1 MAK IFI16 HAPLN3 GNAI2 SSR4 RANBP9 NR5A2 OPN1MW2 H1-1 CRNN BAALC GRK2 TMEM176B CATSPERQ VPS37C USHBP1 GPC2 JARID2 AHNAK SYNGAP1 STX1B ZNF281 MRPL2 EDAR NACC2 OPN1MW TFF1 LY6H FOXQ1 PYGM C6orf52 UNC13A SLC33A2 CACNG2 GOLPH3 OR10X1 ADAM8 ILF3 MECP2 CCT8L2 S100A3 ANKRD13D PRR15L SCAND3 KIAA1958 H3C1 RFLNB INO80E ALDH3B2 VGF ZNF511 ZNF469 GNMT BBS1 WHR1 SSH3 ZNF384 RAB13 KIF6 SLC52A1 SUGP2 KRTAP10-3 H2AC8 MDFI LCE2C PNMA5 HLA-DMB COMP ESRRA MED22 OGFOD1 OR2B2 KIF21B GRTP1 CUL7 ZDHHC24 CAB39 MSL1 C1R LCE2B CDC42EP1 BBS2 INTS1 KHK H2AC21 LPCAT2 GATD3 TBC1D10C BOP1 CARD10 TNXB RPP40 GPSM3 POP7 GPKOW SNUPN H2AC20 CIMAP1C LAD1 ZNF594 AGAP3 SMTNL2 H2AC18 VSIG8 PRDX5 BTN2A2 PTCRA DUSP23 DNAJC4 UBE2G1 ITM2C AZGP1 AP1S1 SEPHS2 RBM4 H2AC6 CORO1A MDH2 MRPS18A PRDM15 ALOX15 CDK12 GPX5 KRTAP12-1 ACHE INKA1 CASTOR2 H2AC1 ABCG1 HLA-DQA1 DBH EFS H1-2 CAMSAP1 KCNH2 TNFRSF1A SOX13 LY86 CCNQ KLHL35 JTB ELOA2 ATP2B4 KATNAL2 FOXC1 DAPK3 GBGT1 IP6K1 TICAM1 HSPA1A TRPV1 PTPN20 ANP32E MAPK15 SH3RF3 H3C13 MFGE8 PGLYRP3 MIEN1 NCR3 PPAN CATSPERZ FOXL1 VEGFA GMPPB LGALS2 OPN1LW MOGAT3 SULT1A1 MYL4 WDR13 KPRP FEM1A GIPC3 SBNO2 GMDS TRIR SNX15 TDRD10 FKBPL IRAK1 NUP133 SLC27A1 DCTPP1 S100A4 IVL PGA3 THBS3 GIMAP8 CYP2W1 PSMB5 TRMT112 TOM1 DALRD3 KCNK9 CES1 TMEM161A ZNF768 FAM89B SPDEF PDCD6 POM121C TMED1 ATP6V1C1 UBE2Q2 SLC15A3 LTA RAPGEFL1 FDX2 ELANE OR2H2 ATL3 EXOSC4 GATAD2B ITIH1 FIBP ODF1 CRLF1 TMEM63B MRGPRD SPTBN1 EGFL8 MS4A12 CYB5D2 ZFP3 FCER1A MAGIX EMD CDC37 CTSF PTPN7 TIMM29 GET3 HPCAL1 ANKLE1 OR10K2 SPRR3 DUSP7 ZNF689 LPCAT3 H3C4 F13A1 GRIFIN TBC1D7 TREML4 PNMT MYH7 C9orf43 CCDC191 BOK PGLYRP4 BSCL2 MT1E SCG2 CIMIP4 SRF TCF19 ETV7 NDUFV1 PKLR CCDC124 TMEM14B ABCB8 CD27 SCGB1A1 GATA1 MUC12 ZBTB3 NT5DC2 ACTL6B EXOC3 PMVK GLTPD2 SDC4 PTMS ABHD1 PIM2 RELA SSX3 APOL4 PYCR3 TFEB EIF3L FBXW9 PABPN1 DPP3 RXRB RAX2 GTF2I ERAS SLC17A4 TUT1 ARRB2 MEPCE RNF167 H2BC1 TBKBP1 CAP2 FAM217A GNL1 GAL ZNF771 OR10J4 CFAP65 SPCS1 LGR6 AMIGO3 FOSL1 SLC26A8 MUC1 RPS10 SCRT1 BEST2 PYHIN1 LTBP3 IL2RG TIGD3 NEU1 SPNS3 ITIH4 FIMP1 KRTAP10-10 COL6A3 SLC22A11 ARRB1 ZNF318 SPC24 OR2AE1 DNMT1 CLN3 H4C3 LCE5A RFXANK RPP21 SSTR3 CCDC71 ATP6V1A MYO9B ACER3 ARMC12 BOLA2 COMMD4 LCE3B SCGB2A2 CDH24 CIRBP UQCC3 GPR55 SPCS2 ZNF142 CREB3L4 MYLIP COPZ2 SPNS2 OR5V1 MANF RILPL2 GFI1B SYCP2L SCGB1D1 BPHL FAM50B SAC3D1 CCDC51 CRIP3 ABCC10 SIRT5 THRA GRINA TBC1D22B UBAC1 TUBB2A RBM15B CARNS1 PPIL1 ZNF184 OR10R2 CPSF1 HLA-DQB1 CDIPT ICAM4 EIF3G H4C13 DUSP9 YWHAE KLHDC3 PLXNB1 COX19 FLNA C22orf23 PTK7 CDC5L KCNN1 RBM4B PELP1 NOTCH4 ZMYND15 PARP10 MAPK3 EBI3 HAUS7 MAGEA1 DNAH5 GSTP1 KRTAP10-12 HIP1 SPRR1B ZNF623 ING5 H3C10 CAMKK1 SPTBN2 ADTRP GP1BA WAS CTSW CTF1 ATG4B GTF2H4 TP53TG5 CLK2 DNPH1 NR1D1 ZC3H11A S100A8 GPR152 ZNF764 OR2B8 CIB4 FAM174C NVL NAA10 H2BC17 KRTAP10-7 TAPBP ZC3H3 ZFAND2B FOXRED2 TMPRSS3 NEDD9 NELFE LY6D IER3 FBLN2 MAGEA2 TMEM184A MRPS10 PRSS8 TEKTIP1 KMT5B FBXW12 SCARF1 ATP2B3 ANKRD54 RPTN FARS2 OR12D3 MAPRE3 SCRIB PPP1R15B SYDE1 ABHD8 PAGR1 S100A11 LTAP1 MX1 HASPIN LYRM4 GNAO1 TAX1BP3 HOOK2 NFYA ICOSLG TFF2 TREM1 PLOD3 BTBD9 HFE RHOA TNF ADCY1 AP4M1 IQCN RALGDS MAS1L CACNA1S VEGFB SCGN CSAG1 MT2A PBXIP1 AIF1 TMIGD2 IFT27 CYP11B2 MRGPRF TREM2 SNRPC ATP2A3 SLC7A8 NRG4 LRFN4 PGA4 PGAP3 CARMIL1 CYP27A1 LCE3E OR6Y1 MATK FDPS LIAT1 HDAC6 ALAS1 ZNF275 C12orf57 STAB1 FOXH1 ZDHHC23 USP5 HYAL1 PARP6 LRRC14 PPP4C LAMP1 LIMS1 SURF1 PTGDR2 SLC37A3 CGREF1 SIRT6 MELTF ZKSCAN1 RIPK4 OPTC H2AC4 SPATS1 NRBP2 EXOC2 ATCAY ANKRD24 SLC25A45 OR10T2 PLCB3 VMO1 IL25 ZAN SF3B4 CCDC138 S100A13 WDR4 MDM4 SCYL1 S100A6 ZFPM1 SPACDR HLA-DOA IMPDH2 ZNF391 SLC11A1 GAB4 SP6 CYP11B1 SYT12 VAV2 ZNF688 EHBP1L1 IL6R ADGRA1 TMEM219 ANO7 IDS RRP36 BBS4 ZNF7 ZSCAN23 EEF2 C1orf54 ABHD14A CNPY4 LCE1C WNT7A HMOX1 H1-4 ZNF629 GNG7 IFRD2 PGAP1 MB H2BC11 SIK1 P2RX5 CRK WIPF2 PACSIN1 SLX9 MT3 H2BC18 COL5A3 PSORS1C1 HSF2BP H4C9 CHST12 APOBEC2 ISYNA1 RPS6KA4 ZZEF1 PAOX SARDH ARIH2 FGD2 OR10C1 CLDN15 UBE2Q1 COPS7A CHD8 FLG2 BTN3A3 PXDC1 HYAL2 SUGP1 PTPN6 MAGEA6 BSN CRTC2 ABCB6 NLGN3 PTPRN BAG6 CELSR3 C11orf24 INTS3 RRP1B CXorf65 ATN1 ZFTRAF1 IQSEC1 PHACTR1 BNIP5 RIPOR2 ARHGAP27 WRNIP1 NOP2 PORCN ZNF16 RAB6B ELFN1 FARP2 DDA1 S100A16 MRPS18B GPX4 POLD4 SULT1A4 ZFAND3 KCNN3 WWC2 SLC12A9 TRIM39 GUCY2C STAG3 FUOM PLEKHO1 ETNK2 ZFR2 ZNHIT1 RSPH9 FLAD1 ADARB1 C1S ABHD14B ACKR1 OR2AT4 PRPH2 RCOR2 PSMB11 RIN1 MAP1LC3B MAFK MS4A1 G6PC3 CCDC120 B3GALT4 SPSB2 LTB B3GNT3 C11orf86 AQP10 PCNX3 UBR5 GIMAP1 NEK4 RPL29 IP6K2 RUBCN LCE1E ATAT1 TCHH COPG2 STX4 TCHHL1 HLA-DRB5 GPRIN2 ARRDC2 TAPBPL PNCK CCL24 CREBL2 GPR37L1 CFAP410 TRIM27 TAF8 CLDN22 PHF1 VARS2 DOC2A TTLL11 NEU3 MUC3A IQCF1 HLA-C SSR1 MAFA ZP1 FUS BTN3A1 DENND4B ING4 P3H3 PRKAR2A PDE4C CDK5RAP3 CDC42BPG MSH5 SMARCA4 TOP1MT TAOK2 RPL8 SPATC1 TUBA4A MVB12A HYAL3 CAPNS2 GLT8D1 GPIHBP1 ELOVL2 FAM163B PVALB TRAPPC10 UBXN6 OR10J5 CCSAP WDR81 LMOD1 TNNI1 ENO2 PRR5 HLA-DPB1 TXN2 CDCA5 SLC44A2 ZNF33B NUPR1 MICB PRSS16 SHISA4 KRTAP10-1 TIMM22 LRRN4CL LY6G5C NMRK2 CACNA1C RANBP2 HSPA1B MLPH YIPF2 IFT22 RNASEH2C H3C12 HOMER3 ZFP92 TMEM176A CD1B TRIM72 PPP1R18 PIAS4 BANF1 H4C4 UBXN1 PSMG3 REN GCM2 RAD9A SLC38A5 H2BC21 PPP1R1B GPR146 SURF4 RETREG2 CMTR1 AK8 SURF6 RAB4A DAXX ERVFRD-1 GALNT1 BMF NEUROD2 GRIP2 KRTAP10-9 TNS1 FOXP4 ZNRD2 AMT LRRC46 SF1 TMEM40 HLA-DRA SLX1B PUF60 ACRBP QRICH1 L1CAM MX2 ANXA8L1 CAGE1 YIPF3 SLC25A20 PITPNM1 CTNS MIDN OR6N1 S100A14 MPHOSPH9 PPP1R16A RING1 TEAD4 IQCF5 HDLBP PDZD4 USP4 LRRC3 CRYAA PSG1 TDP2 GPX6 ATXN2L APOL3 CLDN24 SCUBE3 ABCA7 DGAT1 BCL7C NUDT22 SKIC2 PRRC2A MROH6 TRIM10 GLI4 ZNF311 ARHGAP8 H2AC17 FEV FBXO31 CCDC87 ANKRD44 OR6K6 KRI1 ARMC6 KPNB1 LSM4 AGER TST GTPBP3 H2AC14 H4C8 GIMAP6 KRTCAP2 OR2B6 TSBP1 RPS27 BCAP31 OR2B3 LY6G5B ZBTB9 TRIM46 IER3IP1 FRS3 ZFP41 MS4A10 APOL1 ELL SPRR2F SACK1H EMC6 RPS3 PTK2 MRPL4 H1-3 SENP8 TMEM109 APOL6 FAM20C DRC5 CNIH2 UPF1 GANAB NCF1 CDK5RAP2 RESP18 ANKZF1 SFTA2 EML3 WNT10A SLC6A8 KDM2A WDR97 RBM5 MRPL46 CSNK2B WDR83OS TRIM73 KRTAP12-2 OR2J2 LINGO4 H3C3 CASC3 EFNA1 TMEM217 HIVEP1 H1-0 MYRF H2AC13 APOBEC3C UCN2 UNC93B1 SLC27A3 CCDC85B CLPS BRD3 LCE4A KDM7A OBP2B SNX12 UQCC2 ZNF165 KIFC2 SLC2A6 POLR1C USP19 PPP1R11 IDH3G RAB1B PIK3C2B CDSN GET4 SSX4 CSAG3 NSDHL PYGO2 GCNT2 KIF22 KIF1C RAB17 TRPT1 C14orf93 TRAPPC14 OR1I1 SPNS1 RAD54L2 RHBDD2 GDF1 ZNF250 GRM2 KRTAP10-2 CCL26 VWF FCGR1A CATIP WDR5 TRA PRSS53 PPP1R7 SLC22A23 POC1A GTF3C5 CFB CAND2 LDLR EPO REXO4 PKNOX1 CKS1B H2BC12L ACOT13 VWCE INHBB GGT6 GDPD5 MT1A MAP2K2 HDHD2 ARC MFNG PRDX2 ZBTB22 GTF2IRD2 PDXK CST6 SPRR1A RPL18A BATF2 PSORS1C2 ANO8 LCE1B GSTCD ARRDC5 WDR82 ISX RALB H3C6 PIK3R2 CNPY3 SF3B2 TNNT2 TUFM LYNX1 LST1 ASIC3 SP2 CSF2RB TRIP6 SLC50A1 SLC5A5 MED1 TIMM17A DSP HSPA1L NDUFS8 TAP1 SERPINB6 HLA-DMA CSPG4 OR12D1 CAMKV TRIM56 DHPS SYVN1 GIMAP2 ZNF668 APOL2 LCE6A GPR62 SERPINB1 PEX39 BMS1 BTN1A1 PWP2 NUDT8 RCE1 HIGD2B RPL32 MAP3K11 C3orf18 TSC22D4 PELI3 CACFD1 UBE2T TTLL4 CLIC1 LPAR5 MVP CNIH3 DNAJB2 PRELP C8orf82 PLCD4 CCDC167 DTNBP1 ALDOA HMGXB4 HDAC11 PLIN3 EEF1E1 PFN1 BLTP3A GJD3 CYP21A2 MUCL3 HSD17B8 ADAMTS13 THEM5 GAL3ST3 SPHK1 MON1A CDK2AP1 MLN QTRT1 LAMB2 RAVER1 MTERF4 MKRN1 KCNK4 PLIN4 HNF4A RNPEP SAXO4 OR11A1 DDR1 CRYBA2 SHARPIN PSMD3 HRNR PRAF2 SOHLH1 GIGYF1 VPS37A ARPC1B ADCK5 TMEM185A RAB3A OR4E2 SLC37A1 OTUB1 MICALL1 H4C5 MCM7 PPP1CA CD5 ICAM1 THAP4 ZNF3 GALR3 H4C7 PRRT2 FAN1 NRXN2 RCC1L STKLD1 FZR1 CUTA HLA-E ZSCAN9 SULT1A3 PC RAB2B ZBTB12 APOM RAC2 FIS1 SHFL CCND3 TMPRSS2 CDC42EP2 RXRA CADM3 TLCD2 BGN EMG1 S100A7 PRKAR1B PYCARD RPGRIP1 ZNF785 UBA7 H2AC19 CYP3A4 ICAM5 VKORC1 FOXF2 MT4 HSP90AB1 SCAMP3 ITGAM HAUS8 ROM1 LRG1 LRRC73 SOX10 POLR1H H2AC15 SYS1 PASK CD36 CASP14 ACTN3 CLCF1 SLC23A3 EIF3CL STK38 TTBK1 SURF2 DNAAF5 MAP4K2 TBX10 GPER1 ITGAD NACA2 KXD1 KRTAP10-6 H3C14 C2orf66 DNPEP PNMA3 UBE2O MROH1 SH2B1 H2AC16 SUPT16H BCS1L FLRT1 PSMB8 KLF10 CRP NR2E3 PRR14 RNASEH2A SCGB1C1 CFL1 CYP3A43 PKP1 IGSF9 CPNE5 GLOD4 DXO GSDMD NUP210L TM7SF2 IFFO1 H2BC12 GIMAP7 CIMIP2C CCDC77 EPHB4 TKFC HAPLN4 PPM1M KPLCE NOS3 SRPK3 RBPJL SHD RECQL4 SYT7 NUDT16 TSPO2 RBM3 FBXL19 FOXF1 NRM XPO5 ADPGK EIF1AD CD1E CHCHD4 FCHO1 CHAF1A NHEJ1 SRSF3 ZNF791 SNRNP35 LARP4 STK25 ARPC1A UBASH3A ITGB2 PDXP MRPL14 MUSTN1 C2CD2 DRC1 C6orf62 CARM1 S100A12 PTTG1IP SUV39H1 MAP3K14 LRRC25 NUDT3 GTF2IRD2B ZBTB7A RIPK1 GTF3C4 PHF7 TTYH3 NGDN GDPD3 AGPAT1 ADAP1 SLC43A2 TJP3 DET1 TUBGCP2 FMNL2 GDF15 TFR2 ZSCAN21 MRM2 UBR2 CAPN11 H3C11 AP1M2 APOBEC3D
Column: jid2014425x2.xls-Table_S9_Conventional_gain-gene_label
Caption: Click here for additional data file

Paper: PMC4340976 (part 1 of 2)
